Paper: PMC12053935 (part 1 of 2)
Source: Rummagene, which extracts columns of genes from supplementary tables. Genes are given as human symbols even where the study used another organism, and not in the table's order.

Column: pr4c00827_si_002.xlsx-Unique_in_Mab-infected_MVs-Unnamed_1
Genes (23): ABCC4 ARG1 ASL ATG16L1 AZGP1 CARMIL1 CARS1 CD99 CHMP6 CMTM6 COL4A1 CRYBG2 CSRP2 DZIP1 GOT1 HSPG2 IRGQ KIF20B MGA PNPLA8 RDX SPTBN5 TOMM20

Column: pr4c00827_si_002.xlsx-Unique_in_Uninfected_MVs-Unnamed_1
Genes (1018): AAAS AAR2 AATF ABAT ABCB10 ABCB7 ABCD1 ABR ACAA1 ACAA2 ACADSB ACOT13 ACOX3 ACP2 ACSF3 ACTR5 ADAM17 ADAM8 ADAMTSL4 ADI1 ADNP AFG2B AGPAT2 AHCTF1 AIDA AIFM2 AKAP1 AKT1 AKT1S1 AKT2 ALDH1B1 ALG12 ALG13 ALG2 ALG5 ALG8 ALYREF AMOTL2 ANAPC1 ANAPC5 ANKLE2 ANKRD13A ANKRD28 AP1G2 AP2A2 AP3S1 APOBEC3B APOO APOOL APP APPL2 AQR ARAP1 ARFGEF1 ARFRP1 ARHGAP5 ARHGEF16 ARHGEF17 ARMC1 ARMCX3 ARRB1 ARRB2 ARSA ASB6 ASCC1 ASCC2 ASH2L ASS1 ATAD2 ATP11A ATP13A3 ATP5MF ATP5MK ATP6AP1 ATP6AP2 ATPAF1 ATPAF2 ATRX B4GALT1 BAIAP2L1 BAZ1A BCAT2 BCKDHB BCKDK BCL2L13 BDH1 BIRC5 BMS1 BRAT1 BRCC3 BRD4 BTAF1 BUD23 C12orf57 C1GALT1 C8orf82 CAP2 CARM1 CARS2 CASK CASP7 CAT CAV2 CAVIN3 CBFB CBR3 CBX1 CCDC85C CCDC86 CCDC90B CCNK CD109 CDC27 CDC42BPB CDC42BPG CDCA8 CDIPT CDK5RAP1 CDK7 CDK9 CDKN2AIP CDS1 CDS2 CEBPB CEBPZ CENPB CENPH CEP350 CEPT1 CETN2 CFAP20 CFAP298 CHAF1A CHAF1B CHAMP1 CHCHD6 CHD1 CHD2 CHMP7 CHRAC1 CHTF18 CHTOP CIAO2A CKAP2 CLCC1 CLN6 CLPB CLU CMAS CMSS1 CNIH4 CNOT10 CNOT7 COA3 COA7 COG1 COG3 COG7 COIL COMMD1 COMMD4 COMMD8 COMMD9 COPS7A COQ9 COX20 COX6A1 COXFA4 CPD CPSF2 CPVL CRABP2 CRAT CRLF3 CRTAP CSTF3 CTCF CTDSPL2 CTR9 CTTNBP2NL CWC27 CWF19L1 DAGLB DAP3 DBR1 DCAF13 DCAF7 DCAKD DCP1A DCPH1 DCPS DDX20 DDX28 DDX31 DDX41 DDX49 DDX52 DHODH DHRS1 DHRS7B DHX37 DHX8 DIAPH3 DICER1 DIDO1 DLG1 DLGAP5 DNAH11 DNAH2 DNAJA4 DNAJB12 DNAJB14 DNAJB6 DNAJC17 DNPH1 DOCK7 DOHH DPAGT1 DPF2 DPH2 DPH5 DPP7 DRAP1 DSC2 DSE DTX2 DUS3L EARS2 ECD ECHDC1 ECSIT ECT2 EDC3 EED EEFSEC EFEMP1 EGLN1 EHHADH EIF2AK4 EIPR1 ELOVL5 ELP3 EMC8 ENOPH1 EP300 ERBIN ERCC2 ERCC6L ERGIC2 ETFDH EXD2 EXOC1 EXOC2 EXOC3 EXOSC1 EXOSC4 EXOSC5 EXOSC7 EXOSC8 EZH2 FADD FADS2 FAHD1 FAM111A FAM114A1 FAM20B FAM50A FAM76B FASTKD2 FAU FBXL18 FBXO22 FBXO7 FERMT1 FHOD1 FIBP FIP1L1 FKBP15 FLAD1 FN3KRP FNDC3B FOXK1 FOXRED1 FRYL FSTL1 FTH1 FUCA2 GAK GALNT6 GAR1 GATAD2A GATAD2B GBA1 GCAT GCC2 GDAP1 GFM2 GGCX GINS3 GIPC2 GLB1 GLS GLYR1 GNL2 GNL3L GNPAT GOLGA3 GOLGA5 GOLGB1 GOLIM4 GOLM2 GOLPH3 GOLT1B GPAT4 GPATCH4 GPATCH8 GPKOW GPR107 GPR180 GRK2 GRPEL2 GSN GTF2A1 GTF2B GTF2F1 GTF3C2 GTF3C4 GTPBP1 GTPBP10 GTPBP3 GTPBP6 GUF1 GUK1 GULP1 GUSB H1-1 H3C1 HAUS4 HAUS5 HAX1 HELLS HERC4 HIBCH HIGD2A HMCES HMMR HNRNPC HPF1 HSD17B11 HSD17B7 HSDL1 HSPA2 HSPA8 HTATIP2 HTATSF1 HTT HUS1 IBA57 IER3IP1 IFT25 IGBP1 IGSF3 IKBIP IMMT IMP3 INA INPP4A INPP4B INPP5K INPPL1 INTS1 INTS10 INTS2 INTS4 INTS5 IPO8 IQGAP3 IREB2 IRF2BP1 IRF2BP2 IRF2BPL IRF3 ISCU ITPR2 ITSN2 JPH2 JPT1 KCMF1 KCTD5 KDM3B KIAA2013 KIF20A KIF21A KIF22 KLHDC4 KLHDC7B KLK7 KMT2A KNTC1 KRR1 LACTB LACTB2 LAMTOR2 LAMTOR3 LAMTOR5 LANCL1 LARP4 LARP4B LCLAT1 LCMT1 LCN2 LDLR LEMD3 LENG8 LEO1 LIG3 LIPA LMAN2L LPCAT3 LRATD2 LRRC57 LRRC8D LRWD1 LSM1 LSM4 LSM6 LUZP1 LYPD3 LYRM7 MACO1 MACROH2A2 MAD1L1 MAD2L1 MAEA MAFF MAK16 MALSU1 MAN1B1 MAN2A1 MAN2B1 MANBAL MAP2K2 MAP2K4 MAP3K7 MAP4K3 MAPRE2 MARCHF5 MAVS MBD3 MBNL1 MBOAT2 MCAT MCCC1 MCMBP MCUB MCUR1 MDC1 MDN1 ME3 MED1 MED11 MED14 MED20 MED22 MED23 MED24 MED4 MED8 MEMO1 MEST MET METTL16 MFAP1 MFF MFN1 MFN2 MGAT1 MGAT2 MGME1 MIA2 MIA3 MIPEP MIS18A MLF2 MLH1 MLKL MMAB MMP14 MMS19 MOCS3 MON1B MORF4L1 MOSPD2 MPDU1 MPHOSPH10 MPI MRGBP MRI1 MRPL13 MRPL14 MRPL18 MRPL20 MRPL23 MRPL30 MRPL32 MRPL42 MRPL48 MRPL53 MRPL54 MRPL58 MRPS10 MRPS11 MRPS12 MRPS14 MRPS16 MRPS18A MRPS21 MRPS24 MRPS25 MRPS28 MRPS31 MRRF MSTO1 MT-ATP8 MT-CO1 MT-ND4 MT-ND5 MTA1 MTFP1 MTG1 MTIF2 MTMR1 MTMR6 MTPAP MX1 MYD88 MYL9 MYO19 MYO5C MYO9B NADK2 NAE1 NAGA NAT1 NCAPD3 NCDN NCOA5 NDC1 NDUFA11 NDUFA7 NDUFAF2 NDUFAF4 NDUFB11 NDUFB5 NDUFB6 NDUFB8 NDUFS4 NDUFS6 NEDD1 NEDD4L NELFA NELFE NEMF NENF NF1 NFAT5 NFATC2 NFKBIE NFU1 NFYC NGDN NIPSNAP2 NKRF NMNAT1 NMRAL1 NNMT NOB1 NOC3L NOC4L NOCT NOL10 NOL6 NOL7 NOL9 NOLC1 NOP10 NOP14 NOP16 NOP9 NPC1 NPC2 NRM NSA2 NSMCE4A NT5C3A NTPCR NUB1 NUBP1 NUDCD2 NUDT15 NUDT16L1 NUDT19 NUF2 NUFIP2 NUMBL NUP214 NUP35 NUP98 NUSAP1 OASL OCRL OGA OGFOD1 ORC3 OS9 OSBPL10 OSBPL11 OSBPL2 OTUD4 OTUD6B OTUD7B OVCA2 P2RX4 PAAF1 PACSIN3 PAK1IP1 PAPOLA PARP14 PARS2 PATL1 PAWR PBXIP1 PCID2 PCIF1 PDCD2L PDE12 PDF PDHX PDIA5 PDK1 PDLIM4 PDP1 PDPR PEF1 PEX3 PHIP PIEZO1 PIGG PIGO PIK3C3 PIK3CD PIK3R4 PIN1 PIP4P1 PITHD1 PKN1 PLAT PLCG1 PLD3 PLEK2 PLEKHA2 PLK1 PLP2 PLPBP PNKD PNKP PNO1 POGZ POLA1 POLD3 POLDIP3 POLR1D POLR1E POLR1G POLR3B POLR3E PPHLN1 PPIC PPIE PPIL3 PPOX PPP1R8 PPP4R2 PPP6R1 PPT1 PRCP PRIM2 PRKAB1 PRMT3 PRORP PRP4K PRPF38A PRPF38B PRR11 PTDSS1 PTGFRN PTK2 PTK2B PTPN12 PUS1 PYCR1 QRICH1 QRSL1 QTRT2 RAB22A RAB2B RAB34 RAB38 RAB3B RAB4A RABEP2 RABIF RAD21 RANBP10 RANBP6 RANBP9 RASA2 RASAL2 RAVER1 RB1 RB1CC1 RBM10 RBM12 RBM12B RBM15 RBM17 RBM19 RBM22 RBM3 RBM42 RBMS2 RCE1 RCHY1 RCL1 RCOR1 RDH13 RDH14 REPS1 RETSAT RFFL RHOG RHOT1 RIF1 RIN1 RING1 RIOX1 RIOX2 RIPOR1 RMDN1 RMDN3 RMND1 RNASEH2A RNASET2 RNF20 RNF40 RPAP1 RPF2 RPIA RPL7L1 RPP40 RPS27 RPTOR RRP9 RSBN1L RSF1 RSL24D1 RTN4IP1 RUSF1 SAAL1 SACK1D SAMD4B SASS6 SCAF1 SCAF4 SCARB2 SCO1 SCYL2 SDAD1 SDF2 SDHC SEC22A SEC23IP SELENOF SELENOK SELENOO SELENOS SERINC1 SETD3 SF3B4 SF3B5 SGPP1 SH2D4A SIL1 SIN3A SIPA1 SIRT1 SKIC2 SLC12A9 SLC25A22 SLC25A32 SLC27A2 SLC27A6 SLC30A5 SLC35B1 SLC35F6 SLC4A1AP SLC75A1 SLFN5 SLMAP SLTM SMAD3 SMARCA2 SMARCAD1 SMARCB1 SMARCC1 SMARCD2 SMG8 SMPD2 SMPD4 SNF8 SNRPC SNW1 SNX27 SNX4 SNX8 SP100 SPART SPC25 SPOUT1 SPRR1B SPRYD4 SQLE SRBD1 SREK1 SREK1IP1 SRR SRXN1 SSH3 STAG2 STAMBP STARD10 STARD9 STIM1 STK26 STK38 STK39 STRN STX8 SUGP2 SUN2 SUPT6H SUPV3L1 SVIL SYVN1 TACC1 TACC3 TAF15 TARS2 TBC1D24 TBC1D9B TBCD TBK1 TBPL1 TDRD7 TFAP2A TFIP11 THEM6 THOC1 THOC5 THOC6 THOC7 THUMPD3 TIAL1 TIMELESS TIMM17A TIMMDC1 TINAGL1 TJAP1 TMA16 TMBIM1 TMED1 TMED5 TMEM11 TMEM14C TMEM181 TMEM205 TMEM62 TMEM87B TMUB1 TNC TNFAIP2 TNPO2 TOMM5 TONSL TOP2B TOP3A TOR1B TOR4A TOX4 TPRKB TPX2 TRABD TRAPPC1 TRIM26 TRIM32 TRIM33 TRIM56 TRIO TRIP11 TRMT1 TRMT10A TRMT11 TRMT1L TRMT2A TRMT61A TRMT61B TRMU TRRAP TSEN15 TSEN34 TSLIG2 TSLIG3A TSPAN13 TSPAN6 TTC4 TTC9C TTF2 TTI1 TTI2 TTK TUBGCP3 TUT7 TXN2 TXNDC15 U2SURP UAP1L1 UBA3 UBAC2 UBASH3B UBE2G2 UBE2J1 UBE2T UBE4A UBE4B UBQLN4 UBR2 UBR5 UBTF UCK2 UFC1 UFSP2 UNC119B UNC93B1 UPK1B UQCR11 URB1 URB2 USP24 USP47 USP48 USP8 UTP15 UTP3 UTP4 UTP6 UTRN UXS1 VAV2 VEZT VIRMA VPS26C VPS28 VPS33B VPS35L VPS36 VPS37B VPS50 VRK2 VWA8 WAPL WASHC5 WASL WDR26 WDR33 WDR44 WDR46 WDR55 WDR6 WDR62 WDR70 WDR74 WDR82 WFS1 WTAP WWP2 XPNPEP3 XPO6 XRCC4 YIPF6 YLPM1 YME1L1 YRDC ZC3H11A ZC3H13 ZC3H14 ZC3H7A ZCCHC8 ZDHHC20 ZMYM4 ZNF326 ZNF384 ZNF451 ZNF460 ZNF512 ZNF598 ZNF638 ZNF687 ZWINT

Column: pr4c00827_si_003.xlsx-Upregulated_in_Mab-infected_MVs-Unnamed_5
Genes (97): ACAT2 ACTN4 AKAP12 ALDOA ALDOC APEH APOBEC3C ATOX1 BCAT1 BTF3L4 C19orf33 CALML5 CAP1 CASP14 CD44 CIT CLDN6 CLDN7 CNDP2 CYRIB DBI DCD DDAH1 DERA DPP3 DPP4 DSC1 DSG1 ENO1 FKBP1A GDI1 GDI2 GGCT GLOD4 GNAS GNG5 GOLGA7 GPI GPRC5A GSS HARS1 HPRT1 ICAM1 KPRP LDHA LDHB LGALS3 LTA4H MARCKS MARCKSL1 MDH1 MIF NAA25 NDRG1 NHERF2 NIBAN1 NME1 PDAP1 PEBP1 PEPD PGAM1 PLS3 PNP PPP1R14B PSAT1 PSMA1 PSMA2 PSMA3 PSMA6 PSMB1 PSMB4 PSMB6 PSMB7 PSMB9 PTMA PYGL RAB5A RP2 SBSN SERPINB5 SERPINB9 SFN SH3BGRL3 SH3BP1 SLC16A3 SLC2A1 SLC7A5 SMPDL3B SOD1 STMN1 STX4 STXBP3 TSN UBE2N YWHAB YWHAG YWHAZ

Column: pr4c00827_si_003.xlsx-Upregulated_in_Uninfected_MVs-Unnamed_5
Genes (300): ACAD9 ACADVL ACIN1 ACOT9 ACOX1 ACSF2 AFG3L2 AGK AGRN AIFM1 ALDH18A1 ALDH2 APOC3 APOE ATAD3A ATAD3B ATP5F1A ATP5F1B ATP5F1C ATP5F1D ATP5MG ATP5PB ATP5PD ATP5PO AUP1 AURKA BANF1 BAZ1B BCLAF1 BOP1 BRIX1 CCAR1 CCNB1 CHCHD3 CHD4 CISD1 CLPP CLPX COX4I1 COX5A COX5B COX6B1 COX6C COX7A2L CPT1A CPT2 CRNKL1 CTBP2 CYP51A1 DARS2 DBT DDX18 DDX21 DDX24 DDX27 DDX50 DDX54 DEK DHTKD1 DHX16 DLAT DLD DLST DNAJA3 DNAJC11 DNAJC13 DYNLL2 EBNA1BP2 ECHS1 EDC4 EMG1 ERH EXOSC10 FAM162A FANCI FBL FNDC3A FTSJ3 GALNT7 GBF1 GLG1 GOLGA2 GPD2 GRPEL1 GRSF1 GTF3C1 GTPBP4 H1-0 H1-10 H1-2 H1-4 H1-5 H3-7 H3C15 H4C1 HADHA HADHB HARS2 HEATR1 HEXA HEXB HMGA1 HMGN1 HSDL2 HSPA9 HSPD1 HSPE1 IDH3G IGF2R IMMT INTS3 ITPRID2 IVD KIF4A KIFC1 KPNA2 LAMC1 LBR LEMD2 LETM1 LMNA LMNB2 LRPPRC MACROH2A1 MAOA MCCC2 MCU ME2 MGST3 MRPL1 MRPL11 MRPL15 MRPL19 MRPL24 MRPL37 MRPL38 MRPL41 MRPL44 MRPL46 MRPL50 MRPS15 MRPS18B MRPS2 MRPS22 MRPS23 MRPS27 MRPS30 MRPS34 MRPS35 MRPS7 MRPS9 MT-CO2 MT-CO3 MTCH2 MTHFD1L MTX1 MTX2 NAT10 NDUFA10 NDUFA12 NDUFA13 NDUFA5 NDUFA8 NDUFA9 NDUFB1 NDUFB10 NDUFB3 NDUFB4 NDUFB9 NDUFS1 NDUFS2 NDUFS3 NDUFS5 NDUFS8 NDUFV1 NDUFV2 NFXL1 NIFK NIP7 NIPSNAP1 NOC2L NOL11 NOP2 NOP56 NOP58 NPM1 NUCB1 NUP133 NUP155 NUP160 NUP210 OCIAD1 OCIAD2 OGDH OGT OXCT1 PC PDCD11 PDHA1 PDHB PELP1 PES1 PHB1 PHB2 PITRM1 PLGRKT PML PMPCA PNPT1 POLD1 PRDX3 PRKDC PRPF4 PRPF40A PSAP PTCD3 PUM3 PWP2 PYCR2 RBM14 RBM25 RHOT2 RNPS1 ROMO1 RRP12 RSL1D1 RTN3 SACK1H SAMM50 SAP18 SARS2 SDF4 SDHA SDHB SEC61G SEC62 SFXN1 SHMT2 SLC25A1 SLC25A10 SLC25A11 SLC25A13 SLC25A24 SLC25A3 SLC25A4 SLC25A6 SLIRP SNU13 SON SPARC SPINT1 SPINT2 SQOR SRPRA SRRM2 SRSF1 SRSF6 SRSF7 STAT3 STATH STOML2 SURF4 SYMPK TBL3 TFAM THOC2 THRAP3 TIMM50 TMEM126A TMEM70 TMX2 TOMM22 TOMM40 TOMM70 TOP1 TOP2A TP53 TP53BP1 TPR TRIP12 TRMT10C UHRF1 UQCR10 UQCRC1 UQCRC2 UQCRH UQCRQ USP39 UTP18 VDAC1 VDAC2 VDAC3 WDR12 WDR3 WDR36 WDR43 WDR75 XPOT XRCC1 YARS2

Column: pr4c00827_si_003.xlsx-Comparable_in_Both_MVs-Unnamed_4
Genes (2101): AACS AAGAB AAMP AARS1 AARS2 AASDHPPT ABCC1 ABCD3 ABCE1 ABCF1 ABCF2 ABCF3 ABCG2 ABHD10 ABHD12 ABHD16A ABI1 ABRACL ABRAXAS2 ACACA ACADM ACAT1 ACBD3 ACLY ACO1 ACO2 ACOT7 ACP1 ACSL1 ACSL3 ACSL4 ACSS2 ACTB ACTG1 ACTL6A ACTN1 ACTR1A ACTR2 ACTR3 ADAM10 ADAM9 ADAR ADH5 ADISSP ADK ADPGK ADRM1 ADSL ADSS2 AFDN AFG2A AGFG1 AGL AGO2 AGPAT5 AGPS AHCY AHCYL1 AHNAK AHSA1 AIMP1 AIMP2 AIP AK1 AK2 AK3 AKR1A1 AKR1B1 AKR7A2 ALCAM ALDH16A1 ALDH1A3 ALDH3A2 ALDH4A1 ALDH6A1 ALDH7A1 ALDH9A1 ALG1 ANAPC7 ANKFY1 ANKRD17 ANLN ANO6 ANP32A ANP32B ANP32E ANXA1 ANXA11 ANXA3 ANXA4 ANXA5 ANXA6 ANXA7 AP1B1 AP1G1 AP1M1 AP1M2 AP1S1 AP2A1 AP2B1 AP2M1 AP2S1 AP3B1 AP3D1 AP3M1 APEX1 API5 APMAP APOL2 APRT ARAF ARCN1 ARF4 ARF5 ARF6 ARFGAP1 ARFGEF2 ARFIP1 ARFIP2 ARHGAP1 ARHGAP17 ARHGDIA ARHGDIB ARHGEF1 ARHGEF2 ARHGEF7 ARL1 ARL3 ARL6IP5 ARL8B ARPC1A ARPC1B ARPC2 ARPC3 ARPC5 ASAH1 ASCC3 ASF1B ASNS ASPH ATAD1 ATG3 ATG4B ATG5 ATIC ATL2 ATL3 ATP13A1 ATP1A1 ATP1B1 ATP1B3 ATP2A2 ATP2B1 ATP2C1 ATP5ME ATP5PF ATP6V0A1 ATP6V0D1 ATP6V1A ATP6V1B2 ATP6V1C1 ATP6V1E1 ATP6V1G1 ATP6V1H ATXN10 ATXN2 ATXN2L AURKB B2M BABAM1 BABAM2 BAG2 BAG5 BAIAP2 BASP1 BAX BCAP29 BCAP31 BCAS2 BCCIP BCKDHA BCL2L1 BCS1L BID BIN1 BIRC6 BLMH BLVRA BLVRB BOLA2 BPNT2 BRK1 BROX BSG BST2 BTF3 BUB3 BUD31 BYSL BZW1 BZW2 C17orf75 C1QBP C8orf33 CACYBP CAD CALD1 CALR CALU CAMK2G CAND1 CANT1 CANX CAPG CAPN1 CAPN2 CAPNS1 CAPRIN1 CAPZA1 CAPZA2 CAPZB CARHSP1 CASP3 CASP8 CAST CAV1 CAVIN1 CBR1 CBX3 CBX5 CC2D1A CCAR2 CCDC47 CCDC6 CCDC9B CCN1 CCS CCT2 CCT3 CCT4 CCT5 CCT6A CCT7 CCT8 CD151 CD274 CD276 CD2AP CD2BP2 CD40 CD46 CD47 CD55 CD59 CD63 CD81 CD9 CDA CDC16 CDC23 CDC37 CDC42 CDC5L CDC73 CDCP1 CDH1 CDH3 CDK2 CDK4 CDK5 CDK5RAP3 CDKN2A CDV3 CELF1 CEMIP2 CEP55 CERS2 CERT1 CFL1 CFL2 CGN CHERP CHLSN CHMP1A CHMP1B CHMP2A CHMP4B CHORDC1 CHP1 CIAO1 CIAPIN1 CIP2A CISD2 CKAP4 CKAP5 CLIC1 CLIC3 CLIC4 CLINT1 CLIP1 CLNS1A CLPB CLPTM1 CLPTM1L CLTA CLTB CLTC CLUH CMPK1 CMTR1 CNBP CNN2 CNN3 CNOT1 CNOT12 CNOT9 CNP CNPY2 CNPY3 COASY COG2 COG4 COG5 COG6 COL4A2 COLGALT1 COMT COPA COPB1 COPB2 COPE COPG1 COPG2 COPS2 COPS3 COPS4 COPS5 COPS6 COPS7B COPS8 COPZ1 CORO1A CORO1B CORO1C COTL1 COX17 COX7A2 CPNE1 CPNE3 CPOX CPSF1 CPSF3 CPSF6 CPSF7 CRELD2 CRK CRKL CROCC CRYZ CS CSDE1 CSE1L CSK CSNK2A2 CSRP1 CSTB CSTF1 CSTF2 CTBP1 CTNNA1 CTNNA2 CTNNB1 CTNNBL1 CTNND1 CTPS1 CTPS2 CTSB CTSC CTSD CTTN CUL1 CUL3 CUL4A CUTA CWC22 CYB5A CYB5B CYB5R1 CYB5R3 CYBA CYC1 CYCS CYFIP1 CYP20A1 DAD1 DAPP1 DARS1 DAZAP1 DBN1 DBNL DCK DCTD DCTN2 DCTN5 DCTPP1 DCUN1D1 DCUN1D5 DCXR DDB1 DDI2 DDOST DDRGK1 DDX1 DDX17 DDX19A DDX23 DDX39A DDX39B DDX42 DDX46 DDX47 DDX5 DDX56 DDX6 DDX60 DECR1 DEGS1 DENR DERL1 DERL2 DGKA DHCR24 DHCR7 DHFR DHRS7 DHX15 DHX29 DHX30 DHX36 DHX38 DHX9 DIABLO DIAPH1 DIMT1 DIS3 DKC1 DNAAF5 DNAJA1 DNAJA2 DNAJB1 DNAJB11 DNAJB2 DNAJC10 DNAJC2 DNAJC3 DNAJC5 DNAJC7 DNAJC8 DNAJC9 DNM1L DNM2 DNMT1 DNPEP DNTTIP2 DOCK5 DOLPP1 DPM1 DPM3 DPP9 DPYSL2 DRG1 DRG2 DSG2 DSP DSTN DTX3L DTYMK DUSP3 DUT DYNC1H1 DYNC1I2 DYNC1LI1 DYNC1LI2 DYNLL1 DYNLRB1 DYNLT1 DYSF EBP ECE1 ECH1 ECI2 EDF1 EEA1 EEF1A2 EEF1B2 EEF1D EEF1G EEF2 EFHD2 EFTUD2 EGFR EHBP1L1 EHD1 EHD4 EIF1 EIF2A EIF2AK2 EIF2B1 EIF2B2 EIF2B3 EIF2B4 EIF2B5 EIF2D EIF2S1 EIF2S2 EIF3A EIF3B EIF3D EIF3E EIF3F EIF3G EIF3H EIF3I EIF3J EIF3K EIF3L EIF3M EIF4A1 EIF4A2 EIF4A3 EIF4B EIF4E EIF4E2 EIF4G1 EIF4G2 EIF4H EIF5 EIF5B EIF6 ELAC2 ELAVL1 ELOB ELOC ELOVL1 ELP1 EMC1 EMC2 EMC3 EMC4 EMC7 EMD EML2 EML4 ENAH ENDOD1 ENPP4 ENSA EPB41L2 EPB41L5 EPCAM EPHA2 EPHX1 EPPK1 EPRS1 EPS15 EPS15L1 EPS8L1 EPS8L2 ERAL1 ERAP1 ERGIC1 ERGIC3 ERLEC1 ERLIN1 ERLIN2 ERMP1 ERO1A ERP29 ERP44 ESD ESRP1 ESYT1 ESYT2 ETF1 ETFA ETFB ETHE1 EVPL EWSR1 EXOC4 EXOC5 EXOC7 EXOC8 EXOSC2 EXOSC3 EXOSC6 EXOSC9 EZR F11R F3 FABP5 FAF2 FAM120A FAM3C FAM91A1 FARSA FARSB FASN FASTKD4 FBLIM1 FBXO2 FDFT1 FDPS FDXR FEN1 FERMT2 FH FHL2 FIS1 FKBP10 FKBP11 FKBP2 FKBP3 FKBP4 FKBP5 FKBP8 FLII FLNA FLNB FLNC FLOT1 FLOT2 FMNL1 FMR1 FN1 FNTA FRG1 FSCN1 FUBP1 FUBP3 FUCA1 FUS FXR1 FXR2 G3BP1 G3BP2 G6PD GADD45GIP1 GALE GALK1 GALNT2 GALNT3 GANAB GAPDH GAPVD1 GART GATD3 GCLM GCN1 GCSH GDA GDPD3 GEMIN4 GEMIN5 GET3 GET4 GFM1 GFPT1 GFUS GGH GHITM GID8 GIGYF2 GIPC1 GIT1 GLMN GLO1 GLOD4 GLRX3 GLRX5 GLS GM2A GMFB GMPPA GMPPB GMPS GNA11 GNA13 GNAI2 GNAI3 GNB1 GNB2 GNE GNG12 GNL1 GNL3 GNPNAT1 GNS GOLM1 GOPC GORASP2 GOSR1 GOSR2 GOT2 GPAA1 GPS1 GPX1 GRB2 GRHPR GRN GRWD1 GSDMD GSDME GSK3A GSK3B GSN GSPT1 GSR GSTK1 GSTO1 GSTP1 GSTZ1 GTF2I GTF3C3 GTF3C5 GTSE1 GYS1 HACD3 HACL2 HADH HAT1 HBS1L HCCS HCFC1 HDAC1 HDAC2 HDAC6 HDDC2 HDGF HDGFL2 HDHD5 HDLBP HEATR3 HEBP1 HELZ2 HERC5 HGH1 HGS HIBADH HINT1 HINT2 HIP1R HK1 HK2 HLA-A HLA-B HLA-C HM13 HMGB1 HMGB2 HMGCL HMGCS1 HMOX2 HNRNPA0 HNRNPA3 HNRNPAB HNRNPC HNRNPD HNRNPDL HNRNPF HNRNPH1 HNRNPH2 HNRNPH3 HNRNPK HNRNPL HNRNPLL HNRNPM HNRNPR HNRNPU HNRNPUL1 HOOK1 HP1BP3 HS2ST1 HSD17B10 HSD17B12 HSD17B4 HSP90AA1 HSP90AB1 HSP90B1 HSPA13 HSPA14 HSPA4 HSPA4L HSPA5 HSPA8 HSPB1 HSPBP1 HSPH1 HUWE1 HYOU1 IARS1 IARS2 IDE IDH1 IDH2 IDH3A IDH3B IDI1 IFI35 IFIH1 IFIT1 IFIT2 IFIT3 IFIT5 IFT27 IGF2BP1 IGF2BP2 IGF2BP3 IK IL18 ILF2 ILF3 ILK IMPDH1 IMPDH2 INF2 INTS7 IPO11 IPO4 IPO5 IPO7 IPO9 IQGAP1 IRF6 ISG15 ISOC2 IST1 ISYNA1 ITCH ITGA2 ITGA3 ITGA5 ITGA6 ITGAV ITGB1 ITGB4 ITGB5 ITGB6 ITPA ITPR3 IVL IWS1 JAGN1 JMJD6 JUP KARS1 KDM1A KDM2A KDSR KGD4 KHDRBS1 KHSRP KIAA0319L KIF11 KIF14 KIF23 KIF2A KIF2C KIF5B KIFBP KLC1 KLC2 KPNA1 KPNA3 KPNA4 KPNA6 KPNB1 KRAS KRT18 KTN1 L1CAM L2HGDH LAD1 LAMA3 LAMA5 LAMB1 LAMB3 LAMC2 LAMP1 LAMP2 LAMTOR1 LANCL2 LAP3 LARP1 LARP7 LARS1 LAS1L LASP1 LGALS1 LGALS3BP LIG1 LIMA1 LIMS1 LIN7C LLGL1 LMAN1 LMAN2 LMF2 LMNA LMNB1 LNPEP LONP1 LOXL2 LPCAT1 LPCAT2 LPP LRBA LRPAP1 LRRC1 LRRC40 LRRC47 LRRC59 LRRC8A LRRC8E LRRFIP1 LSG1 LSM12 LSM5 LSM8 LSR LSS LTN1 LUC7L2 LUC7L3 LYAR LYN LYPLA1 LYPLA2 M6PR MACC1 MACF1 MACROD1 MAGED2 MAGOHB MAGT1 MAL2 MANF MAP1S MAP2K1 MAP2K3 MAP4 MAP4K4 MAP7 MAPK1 MAPK13 MAPK14 MAPK3 MAPRE1 MARK2 MAT2A MAT2B MATR3 MBOAT7 MCM2 MCM3 MCM4 MCM5 MCM6 MCM7 MCTS1 MDH2 MEAK7 MED15 MED17 MEPCE MESD METAP1 METAP2 METTL1 MGST1 MICALL1 MICOS10 MID1 MISP MKI67 MLEC MME MMGT1 MMUT MOGS MON2 MOV10 MPC2 MPST MRE11 MRM3 MRPL16 MRPL17 MRPL2 MRPL21 MRPL22 MRPL27 MRPL28 MRPL3 MRPL39 MRPL4 MRPL43 MRPL45 MRPL47 MRPL49 MRPL9 MRPS5 MRPS6 MRTO4 MSH2 MSH6 MSMO1 MTA2 MTAP MTCH1 MTDH MTHFD1 MTHFD2 MTOR MTPN MTREX MVD MVK MVP MYADM MYBBP1A MYCBP MYDGF MYG1 MYH10 MYH14 MYH9 MYL3 MYL6 MYLK MYO18A MYO1B MYO1C MYO1D MYO1E MYO6 MYOF NAA10 NAA15 NAA35 NAA50 NACA NAGK NAMPT NAP1L1 NAP1L4 NAPA NAPG NAPRT NARS1 NARS2 NASP NAXE NBN NCAPD2 NCAPG NCAPG2 NCAPH NCBP1 NCBP2 NCEH1 NCKAP1 NCLN NCSTN NDC80 NDRG3 NDUFA2 NDUFA6 NDUFAB1 NDUFB7 NDUFS7 NEDD4 NEK7 NELFB NFKB1 NFKB2 NFS1 NHERF1 NHP2 NIBAN2 NIT1 NIT2 NLE1 NLN NLRP2 NMD3 NME3 NMI NMT1 NNT NONO NOSIP NPEPPS NPLOC4 NPM3 NQO1 NR2C2AP NRAS NRBP1 NRDC NSDHL NSF NSFL1C NSUN2 NT5C2 NT5DC1 NT5E NTMT1 NUBP2 NUCB2 NUCKS1 NUCLEOLIN NUDC NUDCD1 NUDT1 NUDT2 NUDT21 NUDT5 NUMA1 NUP107 NUP153 NUP188 NUP205 NUP37 NUP43 NUP50 NUP54 NUP58 NUP62 NUP85 NUP88 NUP93 NUTF2 NXF1 OAS3 OAT OCLN ODR4 OGFR OLA1 OPA1 ORC5 OSBP OSBPL3 OSBPL8 OSBPL9 OSTF1 OTUB1 OXA1L OXSR1 P3H1 P4HA1 P4HA2 P4HB PA2G4 PABPC1 PABPC4 PABPN1 PACSIN2 PAFAH1B1 PAFAH1B2 PAFAH1B3 PAICS PAIP1 PAK2 PAK4 PALLD PALS1 PANK4 PANX1 PAPSS1 PAPSS2 PARD6B PARK7 PARN PARP1 PARVA PBDC1 PBK PCBP1 PCBP2 PCK2 PCM1 PCMT1 PCNA PCNP PCYOX1 PCYT1A PCYT2 PDCD10 PDCD5 PDCD6 PDCD6IP PDCL3 PDIA3 PDIA4 PDIA6 PDLIM1 PDLIM2 PDLIM5 PDLIM7 PDS5A PDS5B PDXDC1 PDXK PEA15 PELO PEX14 PFAS PFDN2 PFDN4 PFDN5 PFDN6 PFKFB2 PFKL PFKM PFKP PFN1 PFN2 PGAM5 PGD PGK1 PGLS PGM1 PGM2 PGM3 PGRMC1 PGRMC2 PHF5A PHF6 PHGDH PHLDB2 PHPT1 PICALM PIGK PIGS PIGT PIGU PIP4K2C PIR PITPNB PKM PKN2 PKP1 PKP2 PKP3 PLAA PLAU PLAUR PLCB3 PLEC PLIN3 PLOD1 PLOD2 PLOD3 PLRG1 PLS1 PLSCR1 PLXNB2 PM20D2 PMM2 PMPCB PMVK PNN PODXL POFUT1 POGLUT3 POLA2 POLD2 POLDIP2 POLE3 POLR1C POLR2A POLR2B POLR2C POLR2E POLR2H PON2 POP1 POR PPA1 PPA2 PPAT PPCS PPFIA1 PPIA PPIB PPID PPIF PPIG PPIH PPIL1 PPIL4 PPL PPM1B PPM1G PPME1 PPP1CA PPP1CB PPP1CC PPP1R12A PPP1R13L PPP1R7 PPP2CA PPP2R1A PPP2R1B PPP2R2A PPP2R5C PPP2R5D PPP2R5E PPP3CA PPP3R1 PPP4C PPP4R1 PPP4R3A PPP5C PPP6C PPP6R3 PRC1 PRDX1 PRDX2 PRDX4 PRDX5 PRDX6 PREB PREP PRIM1 PRKAA1 PRKAG1 PRKAR1A PRKAR2A PRKCI PRKCSH PRKRA PRMT1 PRMT5 PRPF19 PRPF3 PRPF31 PRPF6 PRPF8 PRPS1 PRPS2 PRPSAP1 PRPSAP2 PRRC1 PRRC2A PRRC2C PRXL2A PSIP1 PSMA4 PSMA5 PSMA7 PSMB10 PSMB2 PSMB3 PSMB5 PSMC1 PSMC2 PSMC3 PSMC4 PSMC5 PSMC6 PSMD1 PSMD10 PSMD11 PSMD12 PSMD13 PSMD14 PSMD2 PSMD3 PSMD4 PSMD5 PSMD6 PSMD7 PSMD8 PSMD9 PSME1 PSME2 PSME3 PSME4 PSMG1 PSMG2 PSPC1 PSTPIP2 PTBP1 PTBP3 PTGES2 PTGES3 PTGR1 PTPA PTPN1 PTPN11 PTPN2 PTPN6 PTRH2 PTRHD1 PUF60 PUM1 PURA PURB PUS7 PVR PWP1 PXDN PXN PYCARD PYCR3 PYGB QDPR QNG1 QSOX2 RAB10 RAB11FIP1 RAB12 RAB13 RAB14 RAB18 RAB1A RAB1B RAB21 RAB23 RAB25 RAB2A RAB32 RAB35 RAB3GAP1 RAB3GAP2 RAB43 RAB5B RAB5C RAB6A RAB6C RAB7A RAB8A RAB8B RABGAP1 RABGGTA RABL6 RAC2 RACGAP1 RACK1 RAD23B RAD50 RAE1 RALA RALB RALY RAN RANBP1 RANBP2 RANBP3 RANGAP1 RAP1A RAP1B RAP2C RARS1 RASA1 RBBP4 RBBP5 RBBP7 RBM26 RBM28 RBM39 RBM4 RBM47 RBM8A RBMS1 RBX1 RCC1 RCC2 RCN1 RCN2 RDH11 RECQL REEP5 REL RELA RER1 RFC1 RFC2 RFC3 RFC4 RFC5 RHEB RHPN2 RIC8A RIGI RIPK1 RNF114 RNF213 RNGTT RNH1 RNMT RNPEP RO60 ROCK1 ROCK2 RPA1 RPA2 RPA3 RPAP3 RPE RPL10 RPL10A RPL11 RPL12 RPL13 RPL14 RPL15 RPL18 RPL18A RPL19 RPL21 RPL22 RPL23 RPL23A RPL24 RPL27 RPL27A RPL28 RPL29 RPL3 RPL30 RPL31 RPL32 RPL34 RPL35 RPL35A RPL36 RPL37A RPL38 RPL4 RPL5 RPL6 RPL7 RPL7A RPL8 RPL9 RPLP1 RPLP2 RPN1 RPN2 RPP30 RPRD1B RPS11 RPS12 RPS13 RPS14 RPS15 RPS15A RPS16 RPS17 RPS18 RPS19 RPS2 RPS20 RPS21 RPS23 RPS24 RPS25 RPS27L RPS28 RPS3 RPS3A RPS4X RPS5 RPS6 RPS6KA1 RPS6KA3 RPS6KA4 RPS7 RPS8 RPS9 RPSA RRAS RRAS2 RRBP1 RRM1 RRM2 RRP1 RRP15 RRP1B RRS1 RTCA RTCB RTF1 RTF2 RTKN RTN3 RTN4 RTRAF RUFY1 RUVBL1 RUVBL2 S100A10 S100A11 S100A13 S100A14 S100A16 S100A6 SACM1L SAE1 SAFB SAMD9 SAMHD1 SAR1A SARNP SART1 SART3 SBDS SCAMP2 SCAMP3 SCCPDH SCD5 SCFD1 SCP2 SCRIB SCRN1 SCYL1 SDC4 SDCBP SDF2L1 SEC11A SEC13 SEC16A SEC22B SEC23A SEC23B SEC24A SEC24B SEC24C SEC24D SEC31A SEC61A1 SEC61B SEC63 SEH1L SEL1L SELENOI SEPTIN10 SEPTIN11 SEPTIN2 SEPTIN7 SEPTIN8 SEPTIN9 SERBP1 SERPINB1 SERPINB2 SERPINB6 SERPINB8 SERPINE1 SERPINH1 SET SF1 SF3A1 SF3A2 SF3A3 SF3B1 SF3B2 SF3B3 SF3B6 SFPQ SFXN3 SGPL1 SGTA SH3GL1 SH3GLB1 SH3GLB2 SH3KBP1 SHCBP1 SHMT1 SKIC3 SKIC8 SKP1 SLC12A4 SLC12A7 SLC16A1 SLC1A3 SLC1A5 SLC20A2 SLC25A12 SLC25A5 SLC26A2 SLC27A4 SLC30A1 SLC30A7 SLC35A4 SLC35B2 SLC35E1 SLC38A1 SLC39A11 SLC39A14 SLC39A7 SLC3A2 SLC44A1 SLC44A2 SLC4A2 SLC4A7 SLC5A6 SLC7A1 SLFN11 SMARCA5 SMARCC2 SMARCE1 SMC1A SMC2 SMC3 SMC4 SMCHD1 SMG1 SMS SMU1 SNAP23 SND1 SNRNP200 SNRNP40 SNRNP70 SNRPA SNRPA1 SNRPB2 SNRPD1 SNRPD2 SNRPD3 SNRPE SNRPF SNTB2 SNX1 SNX12 SNX2 SNX24 SNX3 SNX5 SNX6 SNX9 SOAT1 SOD2 SORBS3 SORD SOWAHC SPAG1 SPAG5 SPAG9 SPATS2L SPCS1 SPCS2 SPCS3 SPR SPRYD7 SPTAN1 SPTBN1 SPTBN2 SPTLC1 SPTLC2 SQSTM1 SRC SRI SRM SRP14 SRP19 SRP54 SRP68 SRP72 SRPK1 SRPRB SRRM1 SRRT SRSF10 SRSF11 SRSF2 SRSF3 SRSF4 SRSF5 SRSF9 SSB SSBP1 SSR1 SSR3 SSR4 SSRP1 SSU72 STAT2 STAU1 STBD1 STIP1 STK10 STK24 STK3 STK4 STRAP STRN3 STRN4 STT3A STT3B STUB1 STX12 STX5 STX7 STXBP1 STXBP2 SUB1 SUCLA2 SUCLG1 SUCLG2 SUGT1 SULT2B1 SUMF2 SUMO1 SUN1 SUPT16H SUPT5H SURF6 SYAP1 SYNCRIP SYNE2 SYNGR2 SYPL1 TACO1 TACSTD2 TAGLN2 TALDO1 TAP1 TAP2 TAPBP TARS1 TAX1BP3 TBC1D10B TBC1D15 TBCA TBCB TBCE TBL1XR1 TBL2 TCEA1 TCERG1 TCIRG1 TCOF1 TCP1 TECR TELO2 TES TEX10 TFCP2 TFG TFRC TGFBI TGM1 TGM2 TGOLN2 THG1L THOC3 THUMPD1 TIA1 TIGAR TIMCC TIMM13 TIMM17B TIMM44 TIMM9 TIPRL TJP1 TJP2 TK1 TKT TLN1 TM9SF1 TM9SF2 TM9SF3 TM9SF4 TMCO1 TMED10 TMED2 TMED3 TMED4 TMED9 TMEM109 TMEM165 TMEM167A TMEM214 TMEM245 TMEM33 TMEM41B TMEM43 TMEM87A TMOD3 TMPO TMSB4X TMTC3 TMX1 TMX3 TNFAIP3 TNFRSF10A TNFRSF10B TNPO1 TNPO3 TOMM34 TOMM6 TOR1A TOR1AIP1 TOR1AIP2 TPBG TPD52 TPD52L2 TPI1 TPM1 TPM2 TPM3 TPM4 TPMT TPP2 TPT1 TRA2A TRA2B TRAF2 TRAFD1 TRAM1 TRAP1 TRAPPC2L TRAPPC3 TRIM16 TRIM25 TRIM28 TRIM47 TRIP13 TRIP6 TRMT112 TRMT6 TSFM TSG101 TSLIG3B TSPO TSR1 TST TSTD1 TTC1 TTC27 TTLL12 TTN TUBA1B TUBA1C TUBA4A TUBB TUBB2B TUBB3 TUBB4B TUBB6 TUBB8 TUBGCP2 TUFM TWF1 TWF2 TXLNA TXLNG TXN TXNDC12 TXNDC17 TXNDC5 TXNDC9 TXNL1 TXNRD1 TYMS U2AF1 U2AF2 UACA UAP1 UBA1 UBA2 UBA5 UBA6 UBAP2 UBAP2L UBE2C UBE2G1 UBE2I UBE2K UBE2L3 UBE2L6 UBE2M UBE2O UBE2S UBE2Z UBE3A UBE3C UBQLN1 UBQLN2 UBR1 UBR4 UBXN1 UBXN4 UBXN7 UCHL1 UCHL3 UCHL5 UFD1 UFL1 UFM1 UGDH UGGT1 UGP2 UMPS UNC13D UNC45A UPF1 UPP1 UQCC1 UQCC2 UQCRB USO1 USP10 USP11 USP14 USP15 USP5 USP7 USP9X UTP20 VAC14 VAMP3 VAMP8 VAPA VAPB VARS1 VASP VAT1 VBP1 VCL VCP VKORC1L1 VMP1 VPS18 VPS25 VPS26A VPS29 VPS35 VPS45 VPS4A VPS4B VPS51 VPS53 VRK1 VTA1 WARS1 WASF2 WASHC4 WBP11 WDHD1 WDR1 WDR11 WDR18 WDR4 WDR5 WDR77 WRNIP1 XAB2 XPNPEP1 XPO1 XPO4 XPO5 XPO7 XRCC5 XRCC6 XRN2 YAP1 YARS1 YBX1 YBX3 YES1 YIF1A YKT6 YTHDC1 YTHDF1 YTHDF2 YWHAE YWHAH YWHAQ ZC3H15 ZC3H18 ZC3H7B ZC3HAV1 ZC3HAV1L ZFPL1 ZFR ZMPSTE24 ZNF185 ZNF207 ZNF622 ZNRD2 ZPR1 ZRANB2 ZW10 ZYX
